Paper: PMC4658663
Source: Rummagene, which extracts columns of genes from supplementary tables. Genes are given as human symbols even where the study used another organism, and not in the table's order.

Column: celldisc201511-s6.xls-TOC-Table_of_Contents; celldisc201511.nxml--GPCR
Caption: mass spectrometry (TAP/MS). Table 1 provides a summary of the results (raw data in **Supplementary Table S1**)  Click here for additional data file
Genes (24): HRH3 HTR2B MAS1 HTR2C S1PR2 CXCR1 C3AR1 ADRA1D LPAR2 CYSLTR2 CXCR3 SSTR5 P2RY12 MCHR2 P2RY1 GALR1 SSTR1 HTR2A SSTR2 CXCR5 ADRA2B CXCR2 SSTR3 SSTR4

Column: celldisc201511.nxml--PDZ
Caption: TAP–ADRA1D-ΔPDZ and Myc–ADRA1D were co-expressed and TAP–ADRA1D-ΔPDZ complexes were purified and analyzed by MS (**Table 4**)  Multimeric ADRA1D proteomic analysisNameCTNNAL1DMDDTNAUTRNa
Genes (9): SNTB1 LIN7C PDZD8 GOPC SCRIB DLG1 MPP7 CASK SNTB2

Column: celldisc201511.nxml--Non-PDZ
Caption: TAP–ADRA1D-ΔPDZ and Myc–ADRA1D were co-expressed and TAP–ADRA1D-ΔPDZ complexes were purified and analyzed by MS (**Table 4**)  Multimeric ADRA1D proteomic analysisNameCTNNAL1DMDDTNAUTRNa
Genes (14): UTRN YWHAB YWHAE YWHAH CSNK2A1 WRNIP1 GHDC PPP6R1 DTNA DMD PLD3 GOLPH3 CTNNAL1 FAAH
